Paper: PMC8599669
Gene lists read by software from the paper's tables and supplementary files (Rummagene). Names were converted to human gene symbols, whatever the organism studied; row order is not kept.

Column: 41598_2021_1782_MOESM1_ESM.xlsx-Feuil1-Unnamed_4
Caption: Multiple Complex, and DCPS (decapping enzyme, scavenger, ×5.74-fold, p = 0.0042, Multiple Complex) (Table **S1**)  Supplementary Table S1
Genes (10): CEP15 COX7B2 DCPS FKBP9 HIGD2A HILPDA KIAA0040 LTBP1 NEO1 TOM1L1
